Paper: PMC12116251
Source: Rummagene, which extracts columns of genes from supplementary tables. Genes are given as human symbols even where the study used another organism, and not in the table's order.

Column: Table1.csv--Gene_name
Genes (206): AAAS ADPGK AJUBA ALDH18A1 ALDOA ALDOB ALDOC ALOX12B ARG1 ARHGAP5 ARNT BPGM BSG CA9 CCL2 CD3E CD4 CITED2 CREBBP CUL2 CXCL1 CXCL9 EGLN1 EGLN2 EGLN3 ELOB ELOC ENO1 ENO2 ENO3 EP300 EPAS1 EPO GAPDH GAPDHS GCK GCKR GLS GLS2 GLUD1 GLUD2 GLUL GNPDA1 GNPDA2 GOT2 GPI HIF1A HIF1AN HIF3A HIGD1A HK1 HK2 HK3 IFNG IL12B IL12RB1 IL17A IL17F IL18 IL18R1 IL18RAP IL19 IL1B IL2 IL23A IL23R IL24 IL6 ITGA3 JAK2 KYAT1 LIMD1 MCPH1 MPO NDC1 NFKB1 NFKBIA NOS2 NUP107 NUP133 NUP153 NUP155 NUP160 NUP188 NUP205 NUP210 NUP214 NUP35 NUP37 NUP42 NUP43 NUP50 NUP54 NUP58 NUP62 NUP85 NUP88 NUP93 NUP98 OAT PFKFB1 PFKFB2 PFKFB3 PFKFB4 PFKL PFKM PFKP PGAM1 PGAM2 PGK1 PGK2 PGM2L1 PGP PIK3CA PIK3R1 PKLR PKM POM121 POM121C PPP2CA PPP2CB PPP2R1A PPP2R1B PPP2R5D PRKACA PRKACB PRKACG PSMA1 PSMA2 PSMA3 PSMA4 PSMA5 PSMA6 PSMA7 PSMA8 PSMB1 PSMB10 PSMB11 PSMB2 PSMB3 PSMB4 PSMB5 PSMB6 PSMB7 PSMB8 PSMB9 PSMC1 PSMC2 PSMC3 PSMC4 PSMC5 PSMC6 PSMD1 PSMD10 PSMD11 PSMD12 PSMD13 PSMD14 PSMD2 PSMD3 PSMD4 PSMD5 PSMD6 PSMD7 PSMD8 PSMD9 PSME1 PSME2 PSME3 PSME4 PSMF1 PYCR1 PYCR2 PYCR3 RAE1 RANBP2 RBX1 RELA RIMKLA RIMKLB RPS27A SEC13 SEH1L SEM1 SLC16A1 SLC16A3 SLC16A7 SLC16A8 SOCS3 STAT1 STAT3 STAT4 STAT5A TNF TPI1 TPR TYK2 UBA52 UBB UBC UBE2D1 UBE2D2 UBE2D3 VEGFA VHL WTIP
